Paper: PMC12295847
Gene lists read by software from the paper's tables and supplementary files (Rummagene). Names were converted to human gene symbols, whatever the organism studied; row order is not kept.

Column: ijms-26-06620.nxml-Table_1-Transcription
Genes (5): MITF, S100A6, S100A7, TYR, TYRP1

Column: ijms-26-06620.nxml-Table_3-ELLmtc
Genes (7): MLANA, PMEL, S100A1, S100A4, S100A6, TYR, TYRP1
